Paper: PMC7473771
Gene lists read by software from the paper's tables and supplementary files (Rummagene). Names were converted to human gene symbols, whatever the organism studied; row order is not kept.

Column: elife-58504-supp1.docx-0-Gene_symbol
Caption: focused on proteins detected as common interactors of N- and C-terminally tagged BMP2K isoforms (**Supplementary file 1**)  Supplementary tables.Tables 1 and 2. List of proteins detected in BioID as proximal to BMP2K-L (1) or BMP2K-S (2) tagged with a mutant BirA biotin ligase (BirA*). Corresponding Gene symbols and Uniprot identifiers are provided. The list is ranked according to mean score between subtracted scores from N-terminally (N-tag) and C-terminally (C-tag) tagged baits. Table 3. List of shRNAs designed to deplete both (shBMP2K), or specific (BMP2K-L or BMP2K-S) BMP2K variants. Target nucleotide sequences as well as their locations on mRNA are provided. CDS – coding sequence, UTR – untranslated region. Table 4. List of gRNAs, non-targeting (gCtrl#1 and 2) or targeting BMP2K gene by CRISPR/Cas9 system (gBMP2K#1 and 2). When applicable, chromosomal position of base after cut by Cas9 as well as targeted DNA strand and location on gene are indicated. Table 5. List of primers used for assessing the levels of indicated human or mouse transcripts using qRT-PCR. Nucleotide sequences of both, forward and reverse primers are provided
Genes (20): AGFG1, BMP2K, EPS15L1, FAU, FTSJ3, GNL3, H1-2, H1-4, MRTFB, NUMB, PICALM, RANBP2, REPS1, RGPD1, RPL26, RPL32, RPL6, RPS8, TTF1, ZCCHC17

Column: elife-58504-supp1.docx-1-Gene_symbol
Genes (74): AGFG1, ALMS1, ANKHD1, ANKRD17, APC, ARFGAP1, ATXN2, ATXN2L, BCOR, BMP2K, CLINT1, CNOT1, CSDE1, DCP1A, DVL2, DVL3, EIF4ENIF1, EIF4G1, EIF4G3, EPS15, EPS15L1, ERBIN, ERC1, FUBP3, GIGYF2, GNL3, H1-4, HAUS6, HELZ, IGF2BP2, ITSN1, JMJD1C, MCCC1, MRE11, MRTFB, NUFIP2, NUMB, NUP133, NUP214, OTUD4, PABPC1, PCBP2, PCCA, PCM1, PICALM, PRRC2A, PRRC2B, PRRC2C, PUM1, PUM2, R3HDM1, RANBP2, RC3H1, RC3H2, RGPD1, RGPD8, RPL35, RPL36, SEC16A, SEC24B, SMG7, TJP1, TNRC6A, TNRC6B, TTF1, UBAP2, UBAP2L, UTRN, WASHC2C, XRN1, YTHDF1, YTHDF2, YTHDF3, ZCCHC17
